Paper: PMC4941299
Gene lists read by software from the paper's tables and supplementary files (Rummagene). Names were converted to human gene symbols, whatever the organism studied; row order is not kept.

Column: oncotarget-07-16090.nxml--Gene_symbol
Caption: genes that respond to IR, human A549 lung cancer cells were irradiated with γ-rays (**1**)  Genes upregulated in A549 lung cancer cells by sublethal doses of γ-irradiationTP53INP1ACTA2MDM2BTG2FDXRTP53I3DGKACYFIP2IL6SULF2SESN1
Genes (11): IL6, SESN1, BTG2, TP53I3, DGKA, CYFIP2, FDXR, SULF2, ACTA2, TP53INP1, MDM2
